Paper: PMC3196896
Source: Rummagene, which extracts columns of genes from supplementary tables. Genes are given as human symbols even where the study used another organism, and not in the table's order.

Column: 1471-2296-12-104.nxml--Reference_period_July-December_2007
Caption: the number and percentage of prescriptions recorded for each physician are displayed in Table **1**  Number of patient contacts and number and percentage of doses prescribed recorded for each physician according to waiting rooms (intervention and control) during the 6-month reference period (no audiovisual equipment) and the 6-month study period (audiovisual equipment in the intervention group and none in the control group)GP1GP2GP3TotalGP4GP5GP6
Genes (5): CD36 GTPBP1 GP5 GP2 GP6
